Paper: PMC6539555
Gene lists read by software from the paper's tables and supplementary files (Rummagene). Names were converted to human gene symbols, whatever the organism studied; row order is not kept.

Column: molecules-24-01698.nxml--Gene_Name
Caption: biological targets, retrieved from ChEMBL23 [46]. These were selected independently of any previous hypothesis (**Table 1**)  Data set descriptionHRH1SIGMAR1HERGDRD3HTR2A
Genes (5): DRD3, SIGMAR1, HRH1, KCNH2, HTR2A
